Paper: PMC12635413
Gene lists read by software from the paper's tables and supplementary files (Rummagene). Names were converted to human gene symbols, whatever the organism studied; row order is not kept.

Column: research.1005.f1.docx-1-Antibodies
Genes (10): ADGRA3, GFRA1, HMOX1, IGF2BP1, OIP5, PCNA, SLC7A11, SOX9, THY1, UCHL1

Column: research.1005.f1.docx-2-Genes
Genes (25): ACTB, ADGRA3, CCNA2, CCNG1, CPEB4, CXCL8, DDIT3, FTH1, GPX4, HIPK3, HMGB1, HMOX1, IFNGR1, IGF2BP1, IL1B, IL33, KEAP1, MAGEA4, RET, RRM2B, SLC3A2, SLC7A11, THY1, UCHL1, ZBTB16

Column: research.1005.f1.docx-3-Antibodies
Genes (21): ACSL4, ACTB, ADGRA3, ATG16L1, ATG3, BAX, BCL2, FTH1, GFRA1, GPX4, GSDMD, HMOX1, IGF2BP1, KEAP1, OIP5, PCNA, SLC3A2, SLC7A11, THY1, UCHL1, ZBTB16
